Paper: PMC7938872
Source: Rummagene, which extracts columns of genes from supplementary tables. Genes are given as human symbols even where the study used another organism, and not in the table's order.

Column: v1.xml-Table_2-Symbol
Genes (6): ESR1 ESR2 GPER1 IGF2 RPL7 TRA
